Paper: PMC10340609
Source: Rummagene, which extracts columns of genes from supplementary tables. Genes are given as human symbols even where the study used another organism, and not in the table's order.

Column: cancers-15-03354.pdf-2-Symbol
Genes (8): ABI3BP, CYB561, EXOC3, IL26, MUC8, UNC13A, WASHC1, ZNF641

Column: cancers-15-03354.pdf-4-Unnamed_1
Genes (8): ADGRG3, EPB41, EPHA8, EPO, MC1R, MGME1, MYCT1, ZNF276
